Paper: PMC7865768
Gene lists read by software from the paper's tables and supplementary files (Rummagene). Names were converted to human gene symbols, whatever the organism studied; row order is not kept.

Column: ijms-22-01232.nxml--Encoding_Gene
Genes (9): SLC12A9, SLC12A1, SLC12A2, SLC12A8, SLC12A6, SLC12A7, SLC12A5, SLC12A3, SLC12A4
